Paper: PMC5896562 (part 7 of 67)
Gene lists read by software from the paper's tables and supplementary files (Rummagene). Names were converted to human gene symbols, whatever the organism studied; row order is not kept.

Column: NIHMS882515-supplement-Supp_Table_4.xlsx-GSEA_Genesets_Analyzed-CYB5A
Caption: to annotate differentially enriched biological pathways (Fig. 2b, c, Extended Data Fig. 4, and **Supplementary Table 4a–f**)
Genes (2227): A2M, AARS1, AARS2, AASDHPPT, AASS, ABCA3, ABCB9, ABCC10, ABHD12, ABHD4, ABL1, ABL2, ABR, ABT1, ACAD10, ACAD8, ACADSB, ACAP2, ACAT1, ACBD3, ACKR3, ACOX1, ACP5, ACP6, ACSL1, ACSL4, ACSS3, ACTB, ACTN1, ACTR2, ACVR2A, ADA, ADAM12, ADAM23, ADAMTS3, ADAMTS8, ADCY3, ADCY7, ADCY9, ADH5, ADNP, ADRA1A, ADRB2, ADSL, ADSS2, AFAP1L2, AGGF1, AGO1, AHCY, AHCYL1, AHI1, AHR, AIFM1, AIMP2, AK2, AKAP12, AKAP8, AKAP8L, AKR1A1, AKT1, AKT2, AKT3, ALAD, ALAS1, ALCAM, ALDH2, ALDH3A1, ALDH3A2, ALDH5A1, ALDH6A1, ALDOA, ALDOC, ALG2, AMACR, AMD1, AMIGO1, AMPD2, ANAPC11, ANAPC13, ANAPC4, ANGPT1, ANK3, ANKFY1, ANKH, ANKRA2, ANP32A, ANXA1, ANXA2, ANXA4, ANXA5, ANXA7, AP1G1, AP2A1, AP2B1, AP3M2, AP3S1, APC, APEX2, APH1B, APLP2, APOBEC3B, APOC2, AR, ARF1, ARF6, ARFGAP1, ARFGAP3, ARFIP1, ARHGAP1, ARHGAP5, ARHGDIB, ARHGEF10L, ARHGEF18, ARHGEF2, ARHGEF28, ARHGEF7, ARID4A, ARID5A, ARID5B, ARL2, ARL2BP, ARL3, ARL8B, ARNT, ARPC1B, ARPC2, ARSG, ARSJ, ASAH1, ASAP2, ASB9, ASF1B, ASNS, ASXL1, ATAD2, ATF1, ATF2, ATF3, ATF4, ATF6, ATG4A, ATG4D, ATIC, ATM, ATP11B, ATP1A1, ATP1B1, ATP2A2, ATP2B1, ATP2B4, ATP5F1C, ATP5IF1, ATP5MC2, ATP5MJ, ATP5PF, ATP5PO, ATP6V0E1, ATP6V0E2, ATP6V1C2, ATP7A, ATP7B, ATXN1L, AURKA, AXIN1, B2M, B4GALT1, B4GALT5, BACE2, BAD, BAIAP3, BAMBI, BAX, BAZ1B, BAZ2B, BBX, BCAR3, BCAS2, BCL2, BCL2L1, BCL6, BCLAF1, BCOR, BCS1L, BDH2, BEX3, BFAR, BHLHE40, BIK, BIN1, BIN3, BIRC3, BIRC5, BLM, BLOC1S3, BLVRB, BLZF1, BMAL1, BMF, BMP2K, BMP8B, BNIP3L, BRAF, BRCA1, BRCA2, BRD2, BRD3, BRD4, BRF1, BRSK1, BRWD3, BSG, BST2, BTBD10, BTBD8, BTF3, BTG1, BTG2, BTG3, BTN3A3, BTRC, BUB1, C11orf96, C1QBP, C1R, C5orf15, C5orf34, C9orf40, CA12, CA2, CABIN1, CACNB1, CACNB2, CACNB3, CACUL1, CAD, CADM1, CADM4, CADPS2, CALD1, CALM1, CALM2, CALM3, CALR, CALU, CAMK2G, CAMKK2, CANX, CAP1, CAP2, CAPN2, CAPN3, CAPN5, CAPZB, CASK, CASP3, CASP7, CASP8, CASP8AP2, CAT, CAV2, CAVIN1, CBLB, CBS, CCDC117, CCDC124, CCDC146, CCDC34, CCDC43, CCDC50, CCDC88A, CCDC93, CCM2, CCN1, CCNB1, CCNB2, CCND3, CCNE1, CCNE2, CCNG1, CCNG2, CCNL1, CCNT1, CCT3, CCT4, CD320, CD36, CD47, CD55, CD81, CD83, CDC20, CDC23, CDC25C, CDC37, CDC42, CDC42EP2, CDC42EP4, CDC42EP5, CDC45, CDC5L, CDC6, CDC7, CDCA2, CDCA3, CDCA5, CDCA7L, CDH11, CDH13, CDH2, CDH8, CDK1, CDK11B, CDK13, CDK19, CDK2, CDK2AP1, CDK4, CDK7, CDKN1A, CDKN1C, CDKN2A, CDKN2C, CDKN2D, CDKN3, CDS1, CDS2, CEBPD, CELF2, CENPA, CENPC, CENPE, CENPU, CEP128, CEP135, CEP164, CEP170B, CES2, CFAP44, CFL2, CGREF1, CHD1, CHD1L, CHDH, CHEK2, CHFR, CHIC2, CHMP2A, CHPF2, CHRNA5, CHST11, CHST12, CIRBP, CISH, CITED2, CKAP4, CKLF, CKMT2, CKS2, CLCN2, CLDN11, CLK1, CLK4, CLN3, CLN5, CLNS1A, CLTC, CMTR1, CNOT3, CNOT7, CNRIP1, CNTROB, COA8, COCH, COG5, COL11A1, COL16A1, COL27A1, COL2A1, COL3A1, COL4A5, COL6A1, COL6A2, COL9A3, COMT, COPE, COQ2, COQ9, COX4I1, COX6A1, COX6B1, COX7B, COX7C, CPNE1, CPSF3, CPSF6, CPT1B, CRABP1, CRACR2B, CRAT, CREB1, CREB3L2, CRIP2, CRK, CRKL, CRYL1, CSF1, CSGALNACT1, CSNK1A1, CSNK1E, CSNK1G2, CSNK2A1, CSRP1, CSTB, CSTF2, CSTF2T, CTBP1, CTDNEP1, CTDSP2, CTNNA1, CTNND1, CTPS2, CTSB, CTSH, CTSL, CTTN, CUL1, CUL2, CUL7, CUL9, CUX1, CXADR, CXCR4, CYB561, CYB5A, CYB5B, CYBB, CYFIP2, CYP1B1, CYP27A1, CYP2J2, CYP51A1, DAB2, DAG1, DAXX, DBF4, DBI, DBR1, DBT, DCAF10, DCBLD2, DCK, DCP1A, DCTN3, DCTN4, DCUN1D4, DDB1, DDIT3, DDOST, DDX1, DDX17, DDX3X, DDX46, DDX52, DDX6, DEDD2, DENND2D, DENND3, DEPDC7, DEPTOR, DERL1, DERL2, DERL3, DESI2, DFFB, DGKA, DGKZ, DHCR7, DHPS, DHRS2, DHTKD1, DHX9, DIXDC1, DKC1, DLC1, DLD, DLGAP5, DLX6, DMC1, DMD, DMPK, DNAAF2, DNAJA3, DNAJA4, DNAJB6, DNAJC1, DNAJC12, DNAJC19, DNALI1, DNASE2, DNM2, DNM3, DNMT1, DNPH1, DNTTIP2, DOCK1, DOCK10, DOP1A, DOP1B, DOT1L, DPF3, DPM1, DPM2, DPP7, DPYSL5, DRAP1, DRG1, DRG2, DSC2, DST, DUSP10, DUSP14, DUSP6, DUT, DYM, DYNC1H1, DYNLL1, DYNLL2, DYRK1A, E2F1, ECE2, ECH1, ECHS1, ECI2, ECT2, EDA, EDF1, EDIL3, EEF1A1, EEF2, EEIG1, EFEMP2, EFNA1, EFNA3, EGLN3, EGR1, EHBP1, EHF, EID1, EIF1AX, EIF1B, EIF2AK1, EIF2AK2, EIF2AK3, EIF2AK4, EIF2B2, EIF2S2, EIF3B, EIF3C, EIF3H, EIF4A1, EIF4B, EIF4EBP1, EIF4G2, EIF4G3, EIF5A2, ELAC1, ELL2, ELOVL5, ELOVL7, ELP2, EMC4, EMG1, EMP1, EMSY, ENO1, ENO2, ENO3, ENPP1, ENPP3, ENTPD5, EPB41, EPC1, EPHA3, EPHB2, EPHX2, EPOR, EPRS1, EPS15, ERBB2, ERBIN, ERC1, ERCC2, ERCC3, ERCC5, ERCC6, ERCC8, ERGIC1, ERI1, ERICH1, ERLIN1, ERLIN2, ESD, ESPL1, ETFB, ETHE1, ETNK2, ETS1, ETS2, ETV5, EVI2A, EWSR1, EXD2, EXO1, EXOSC9, EXT1, EXTL3, F3, FABP5, FABP7, FADS2, FAF1, FAH, FAM110B, FAM111B, FAM117A, FAM174B, FAN1, FASN, FASTK, FASTKD4, FAU, FBL, FBN1, FBP1, FBXO32, FBXW11, FBXW7, FCGR2A, FDPS, FDXR, FEZ1, FEZ2, FGD1, FGF12, FGF2, FGFR1, FGFR2, FGFR3, FGFR4, FHL2, FIS1, FKBP11, FKBP14, FKBP1A, FKBP4, FLNB, FMR1, FN1, FNTA, FOS, FOSB, FOSL1, FOXD2, FOXO1, FOXO4, FREM2, FRK, FRMD6, FRZB, FSCN1, FST, FSTL1, FTH1, FTO, FUBP3, FUCA2, FURIN, FUT8, FUT9, FXYD6, FYB1, FYN, FYRD1, FZD7, FZD8, FZR1, G6PC3, G6PD, GABARAPL1, GABRA3, GAD1, GADD45A, GADD45G, GALNT11, GALNT3, GALNT6, GAMT, GARIN5A, GART, GAS1, GAS2, GATD3, GATM, GBP1, GCLC, GCLM, GCNT1, GCNT2, GDAP1, GDI2, GDNF, GEM, GEMIN4, GFOD1, GFUS, GGA3, GGH, GIGYF2, GIMAP5, GIPC1, GKAP1, GLCE, GLG1, GLO1, GLRX, GLUL, GM2A, GMDS, GMFG, GMPPA, GMPPB, GMPR, GMPS, GNA11, GNAI1, GNAI2, GNAI3, GNAO1, GNAZ, GNB1, GNB4, GNB5, GNG10, GNG11, GNG12, GNG4, GNG7, GNPTAB, GNRH1, GNS, GOLGA2, GOLGA8A, GOLT1B, GORASP1, GORASP2, GOT1, GOT2, GPAA1, GPAM, GPC6, GPD1, GPHN, GPI, GPLD1, GPM6A, GPM6B, GPR153, GPR63, GPT2, GPX3, GPX8, GRAMD2B, GRB10, GRB14, GRB2, GRHL1, GRK2, GRK3, GRK5, GRWD1, GSAP, GSDME, GSN, GSPT1, GSR, GSTA1, GSTK1, GSTM3, GTF2B, GTF2E1, GTF2F2, GTF2H2, GTF2H3, GTPBP1, GTPBP4, GTSE1, GUCY1B1, GUK1, GUSB, GYG1, GYPC, H1-2, H1-5, H2AC16, H2AC6, H2AC8, H2AZ1, H2BC1, H2BC12, H2BC17, H2BC5, H3-3B, H3C1, H3C10, H4C11, H4C5, H6PD, HACL1, HADHA, HADHB, HAGH, HAS3, HAUS1, HAUS6, HBE1, HCLS1, HCN3, HDAC3, HDGF, HDGFL3, HERC5, HERC6, HERPUD1, HEXIM1, HEXIM2, HIF1A, HINT1, HIPK1, HIPK2, HK2, HLA-C, HLA-DPB1, HLA-E, HLF, HMGA1, HMGB1, HMGB2, HMGB3, HMGCS1, HMGN4, HNMT, HNRNPA3, HOXB13, HR, HRAS, HSD17B11, HSD17B14, HSF1, HSP90AA1, HSPA13, HSPA1B, HSPA2, HSPA4L, HSPBP1, HSPD1, HSPE1, HTATSF1, HTT, HYOU1, HYPK, ICAM1, ICAM2, ICMT, ID3, IDH2, IDH3B, IDH3G, IDI1, IFI16, IFI44, IFI6, IFIH1, IFIT1, IFITM1, IFNAR2, IFNGR1, IFRD1, IGF1R, IGF2R, IGFBP4, IKBKB, IKBKG, IL12A, IL12RB2, IL17RA, IL1RAP, IL27RA, IL6ST, IL7R, IMMT, IMPA2, IMPDH2, INCENP, INPP4B, INSR, INTS8, IPO7, IPO8, IQCK, IQGAP1, IRAK1, IRAK1BP1, IREB2, IRF2, IRF2BP2, IRF4, IRF7, IRGQ, IRS2, IRX5, ISG15, ISG20, ISYNA1, ITGA2, ITGA5, ITGA6, ITGB1, ITGBL1, ITPA, ITPKA, ITPR1, ITPR2, ITPR3, ITPRIPL2, IVNS1ABP, JAG1, JAG2, JAK1, JAK2, JAM3, JAZF1, JUN, JUNB, KAT6B, KAT7, KATNB1, KBTBD11, KCNAB2, KCNB2, KCNJ14, KCNJ3, KCNK1, KCNMB4, KCNQ5, KCTD12, KCTD14, KDM3A, KDM4B, KDM5A, KDM6A, KDSR, KHK, KHSRP, KIAA0040, KIF14, KIF16B, KIF1C, KIF20B, KIF21B, KIF22, KIF2C, KIF4A, KIF5B, KIFAP3, KIT, KLF4, KLF5, KLF6, KLHDC3, KLHL21, KLRC3, KMT2E, KPNA1, KPNA2, KPNA4, KPNA6, KRAS, KRIT1, KRT18, KRTCAP2, KSR1, KYAT1, KYAT3, LAGE3, LAMA4, LAMB1, LAMC1, LAPTM4A, LAPTM5, LAT, LBH, LCOR, LGALS1, LGALS3BP, LGALS8, LGALSL, LGR4, LGR5, LHFPL6, LIF, LIG1, LIG3, LIMA1, LITAF, LMO1, LMO4, LOC728392, LOX, LOXL2, LPCAT1, LPCAT4, LPIN1, LPL, LPP, LRBA, LRFN3, LRIG1, LRP1, LRP4, LRPAP1, LRR1, LRRC23, LRRCC1, LRRFIP1, LRRN3, LRRTM4, LSM2, LSM4, LTB4R, LTBP1, LY96, LYRM2, MACIR, MACROH2A1, MAD2L1, MADD, MAF, MAFF, MAFK, MAGEA6, MAGED2, MAGOHB, MAGT1, MAMDC2, MAML1, MAN2A1, MAN2C1, MAOA, MAP10, MAP1B, MAP1S, MAP2K2, MAP2K3, MAP2K4, MAP3K1, MAP3K11, MAP3K14, MAP3K20, MAP3K3, MAP3K8, MAP4K4, MAP4K5, MAPK1, MAPK10, MAPK14, MAPK3, MAPK4, MAPK6, MAPK8, MAPK9, MAPKAPK2, MAPRE1, MAPT, MARCKSL1, MARK2, MARS2, MAT1A, MAT2B, MAVS, MBNL2, MBOAT7, MCL1, MCM10, MCM2, MCM3, MCM4, MCM5, MCM7, MCM8, MCRS1, MCTP1, MDFI, MDFIC, MDK, MDM2, MDM4, MDN1, MECP2, MED1, MED12, MED14, MED16, MED17, MED18, MED29, MED4, MED6, MED7, MEF2C, MEGF10, MEIS2, MELK, MERTK, MET, METAP1D, MFAP2, MFAP3, MFN2, MFSD2A, MGAT1, MGAT2, MGLL, MGST3, MIA3, MICA, MICAL2, MICOS10, MICU1, MIS18A, MKI67, MKNK2, MLH1, MLLT10, MLYCD, MMADHC, MMD, MMP11, MMP14, MMP16, MMP2, MOAP1, MOBP, MOGS, MPHOSPH9, MPI, MPV17, MPZL2, MRE11, MRNIP, MROH1, MRPL58, MRPS12, MRPS16, MRPS18B, MRPS21, MRPS24, MRPS26, MRTFB, MSMO1, MSX1, MT2A, MTA1, MTCH1, MTHFD2, MTM1, MTMR1, MTMR12, MTMR14, MTMR2, MTMR3, MTOR, MTX2, MX1, MYBBP1A, MYBL2, MYC, MYCBP2, MYEF2, MYH9, MYL12A, MYL6, MYLK, MYO18A, MYO1C, MYO1E, MYO5C, MYOT, N4BP1, NAA38, NAA50, NAB1, NAGK, NANS, NAPA, NARF, NAT1, NAV2, NBN, NCAM2, NCAPG, NCAPG2, NCK2, NCOA2, NCOA3, NCOA6, NCOR2, NDC1, NDE1, NDFIP2, NDRG1, NDUFA10, NDUFA2, NDUFA6, NDUFA8, NDUFAB1, NDUFAF4, NDUFB10, NDUFB5, NDUFB7, NDUFS2, NDUFS3, NECTIN3, NEDD4L, NEK1, NEK2, NEK6, NELFE, NEO1, NET1, NEU1, NF1, NFAT5, NFATC1, NFIB, NFIL3, NFIX, NFKB1, NFKB2, NFKBIA, NFKBIB, NFKBIE, NFKBIL1, NFX1, NID1, NIFK, NIN, NINJ2, NIPAL3, NIPSNAP3A, NIPSNAP3B, NKAIN1, NKD1, NKX2-2, NME1, NME2, NME4, NMI, NMT1, NMT2, NNT, NOD1, NOG, NOL3, NOLC1, NOP2, NOP53, NOP56, NOTCH1, NOTCH3, NPHP1, NPHP3, NPM1, NR1H2, NR2F2, NR3C1, NR4A2, NR4A3, NRAS, NRBP2, NRGN, NRIP1, NRM, NRN1, NRP2, NSD2, NSDHL, NSUN3, NT5C3B, NUAK1, NUCB2, NUCLEOLIN, NUDT11, NUDT22, NUMBL, NUP153, NUP155, NUP188, NUP205, NUP42, NUP43, NUP50, NUP54, NUP62, NUSAP1, NUTF2, NXT1, OAS1, OAS3, OAT, OBSCN, OCRL, OPHN1, OPTN, OR51B4, ORC1, ORC2, ORC4, ORC5, OSMR, OSTF1, OXSR1, P2RX4, P2RX5, P2RX6, P3H1, P4HA2, PABPC4, PACRGL, PAFAH1B2, PAGR1, PAICS, PAK1, PAK1IP1, PAK2, PAK4, PAK5, PALS1, PAM, PARD3, PARD6A, PATJ, PAX6, PAX8, PBRM1, PBXIP1, PC, PCCA, PCDH18, PCDH7, PCDHGB5, PCK2, PCLAF, PCM1, PCNA, PCOLCE, PCSK7, PCYT2, PDCD11, PDE3B, PDE4DIP, PDE6B, PDE6D, PDE7B, PDGFA, PDIA5, PDIA6, PDK1, PDK3, PDK4, PDLIM3, PDLIM4, PDLIM5, PDP2, PDPK1, PDPN, PDS5A, PDSS1, PDXP, PDZD8, PEA15, PEBP1, PER2, PEX16, PEX26, PEX7, PFDN5, PFKFB4, PFKP, PGAM1, PGAP6, PGK1, PGM5, PHACTR2, PHF14, PHF20, PHGDH, PHLDA1, PHLDA2, PHLDB1, PHLPP1, PHYH, PI4KA, PIAS2, PIAS4, PICK1, PIF1, PIGA, PIGO, PIGS, PIGU, PIGY, PIK3C2B, PIK3CA, PIK3CD, PIK3R1, PIK3R2, PIK3R3, PIM1, PIM3, PIP5K1C, PIR, PITPNB, PITPNC1, PKIG, PKNOX1, PLA2G3, PLA2G4A, PLAAT3, PLAG1, PLAT, PLAUR, PLCB1, PLCB4, PLCE1, PLCXD2, PLD1, PLEKHG2, PLEKHG3, PLEKHM2, PLK1, PLK2, PLK3, PLK4, PLOD2, PLP2, PLPP3, PLSCR3, PLXNA1, PLXNC1, PMAIP1, PMEPA1, PMF1, PMP22, PMPCB, PNMA5, PNN, PNP, PNPLA6, PNPLA8, POGK, POLA1, POLA2, POLB, POLD1, POLD2, POLD4, POLE2, POLR1D, POLR2A, POLR2D, POLR2E, POLR2F, POLR2G, POLR2K, POLR2L, POLR3G, POP1, POR, POU4F1, PPAN, PPARD, PPARGC1B, PPCS, PPIB, PPID, PPM1A, PPM1D, PPM1E, PPM1L, PPOX, PPP1CB, PPP1R12C, PPP1R15A, PPP1R3C, PPP1R3F, PPP1R8, PPP2CB, PPP2R3A, PPP2R5C, PPP2R5D, PPP3R1, PPT1, PRAF2, PRDM2, PRDX2, PRDX4, PRDX6, PREB, PREP, PRIM1, PRIM2, PRKAA1, PRKAR2B, PRKCA, PRKCD, PRKCE, PRKD1, PRKDC, PRKRA, PRKX, PRMT1, PRMT5, PROCR, PRP4K, PRPF19, PRPF38B, PRR3, PRR5, PRRX1, PRSS23, PRUNE1, PRUNE2, PSEN1, PSEN2, PSIP1, PSMA1, PSMA2, PSMA3, PSMA6, PSMB2, PSMB3, PSMB5, PSMB6, PSMB8, PSMB9, PSMC1, PSMC2, PSMC3, PSMC3IP, PSMC4, PSMC5, PSMD1, PSMD12, PSMD2, PSME4, PSMG1, PSRC1, PSTPIP2, PTBP1, PTDSS1, PTGES3, PTK2B, PTMA, PTN, PTP4A2, PTPN1, PTPN11, PTPN12, PTPN3, PTPRD, PTPRE, PWP1, PYCR1, PYGB, PYGM, QDPR, QSOX1, QTMAN, RAB1A, RAB2A, RAB31, RAB34, RAB35, RAB3B, RAB5A, RAB6B, RAB8B, RABEP1, RABGAP1, RAC1, RAC3, RACGAP1, RACK1, RAD1, RAD17, RAD50, RAD51AP1, RAD51B, RAD54B, RAD54L, RAD54L2, RAD9A, RAE1, RAF1, RAP1A, RAP1GAP2, RAP2B, RAPGEF2, RARA, RARRES1, RASA3, RASGRP1, RASGRP3, RASSF7, RB1, RBBP7, RBFOX2, RBL1, RBL2, RBM12, RBM3, RBMX, RBMX2, RBP7, RBPJ, RBPMS, RCAN1, RCAN2, RCC2, RCN1, RCN2, RECQL, RECQL5, REEP6, RELA, RELB, RELL1, RELT, RERE, RERG, RFC1, RFC2, RFC3, RFC4, RFC5, RFT1, RGS14, RGS16, RGS19, RGS5, RHD, RHOA, RHOB, RHOBTB3, RHOG, RHOQ, RHOU, RICTOR, RIF1, RIMS3, RIOX2, RIPK2, RMND5A, RNASE1, RNASE4, RNASEH2B, RNF11, RNF113A, RNF126, RNF14, RNF149, RNF167, RNF19A, RNF19B, RNFT1, RNH1, RNMT, ROBO2, RPA1, RPA2, RPA3, RPA4, RPE, RPL10, RPL11, RPL12, RPL22, RPL27A, RPL28, RPL29, RPL3, RPL32, RPL36, RPL4, RPL41, RPL7A, RPLP0, RPRD1A, RPS10, RPS13, RPS14, RPS19, RPS2, RPS20, RPS24, RPS27, RPS27A, RPS29, RPS4X, RPS6KA1, RPS6KA4, RPS6KA5, RPS6KB2, RPUSD4, RRAGC, RRM1, RRM2, RRP15, RTL8C, RUFY1, RUNX1, RUNX2, RUVBL1, RUVBL2, RXRA, RXRG, S100A4, S100A6, SAE1, SAMD9, SANBR, SAP18, SAP30L, SAR1A, SARS2, SASS6, SAT1, SATB1, SCARA3, SCARB1, SCARB2, SCD, SCRG1, SCUBE1, SDC2, SDC4, SDCBP2, SDCCAG8, SDHB, SDHD, SEC14L2, SEC23B, SEC24D, SEC31A, SEC61B, SEC62, SEL1L3, SELENOH, SELL, SEMA3C, SEMA4F, SEMA5A, SEMA6A, SENP2, SERBP1, SERF2, SERINC1, SERPINB8, SERTAD1, SESN1, SETX, SF1, SF3B1, SFRP1, SGCB, SGCE, SH2B2, SH2B3, SH3GL1, SH3TC2, SHB, SHC1, SHC3, SHISAL1, SHMT2, SHROOM1, SIAH1, SIK1, SIKE1, SIM2, SIN3B, SKAP2, SKP1, SKP2, SLC11A2, SLC12A6, SLC16A1, SLC16A10, SLC19A2, SLC1A5, SLC20A1, SLC20A2, SLC22A4, SLC25A1, SLC25A12, SLC25A15, SLC25A16, SLC25A20, SLC25A3, SLC25A4, SLC26A2, SLC26A4, SLC27A2, SLC29A2, SLC2A1, SLC2A10, SLC30A1, SLC30A4, SLC30A5, SLC31A1, SLC33A1, SLC35A3, SLC35B1, SLC35C1, SLC35F6, SLC35G2, SLC37A4, SLC38A1, SLC38A12, SLC38A7, SLC39A14, SLC39A6, SLC48A1, SLC49A4, SLC4A11, SLC4A1AP, SLC7A11, SLC7A2, SLC8A3, SLCO4A1, SLIT1, SLK, SLPI, SLU7, SMAD1, SMAD2, SMAD3, SMAD4, SMARCA4, SMARCA5, SMARCAL1, SMARCC1, SMARCD2, SMC1A, SMC3, SMC4, SMC6, SMG1, SMG9, SMIM14, SMPDL3A, SMURF2, SNAI1, SNRNP25, SNRNP40, SNRPA, SNRPD3, SNTB1, SNX10, SNX16, SNX25, SNX6, SNX9, SOCS2, SOCS3, SOD1, SOD2, SORBS1, SORBS2, SORBS3, SORT1, SOS1, SOS2, SOX4, SOX7, SPARC, SPATA13, SPDL1, SPHK1, SPP1, SPRY1, SPRY2, SPTBN1, SQLE, SRC, SRD5A1, SREK1, SRGAP3, SRGN, SRM, SRP72, SRRT, SRSF1, SRSF11, SRSF2, SRSF3, SRSF7, SRXN1, SS18L2, SSBP1, SSR3, SSRP1, ST3GAL5, ST3GAL6, STAG2, STAMBP, STAP2, STARD13, STAT1, STAT2, STC1, STC2, STING1, STK3, STK4, STMN1, STOM, STRADA, STRADB, STRN3, STS, STX4, STX5, STX7, STXBP2, STYXL1, SUCLG2, SUN2, SUPT20H, SUPV3L1, SUV39H2, SV2A, SVIL, SYNJ1, SZRD1, TAB1, TAB2, TAF12, TAF13, TAF1B, TAGLN, TAGLN2, TANK, TAP1, TAS2R10, TAX1BP3, TBC1D30, TBC1D5, TBCA, TBCD, TBL1X, TBP, TCEA1, TCF4, TCF7, TCF7L2, TCP1, TECR, TENM2, TERF1, TERT, TET1, TEX10, TFAP2E, TFCP2L1, TGFA, TGFB1I1, TGFB2, TGFB3, TGFBR1, TGFBR3, THBS1, THBS2, THEMIS2, THOC2, THRAP3, TIAM1, TICAM1, TIFA, TIMELESS, TIMM22, TIMP3, TIMP4, TJP1, TLE2, TLE3, TLN1, TLR2, TM4SF1, TMBIM4, TMCC1, TMCC3, TMED1, TMED8, TMEM106B, TMEM123, TMEM150C, TMEM167A, TMEM167B, TMEM192, TMEM201, TMEM217, TMEM218, TMEM41A, TMEM47, TMPO, TMSB4X, TMT1A, TMX4, TNC, TNFAIP3, TNFAIP6, TNFRSF19, TNFRSF1A, TNFRSF21, TNFSF13B, TNFSF9, TNNI3, TNS3, TOMM70, TOP1, TOP2A, TOP3B, TOP6BL, TOPBP1, TOR1AIP2, TP53, TP53I3, TP53INP1, TPD52L1, TPM1, TPM2, TPM3, TPP1, TPST2, TPX2, TRADD, TRAF2, TRAF4, TRAF6, TRAPPC1, TRAPPC9, TRIB3, TRIL, TRIM13, TRIM2, TRIM21, TRIM23, TRIM3, TRIM39, TRIM8, TRIO, TRIP10, TRIP6, TRPC1, TRPV4, TSC1, TSC2, TSC22D1, TSC22D2, TSC22D3, TSGA10, TSNAX, TSPAN13, TSPAN4, TSPAN6, TSPAN7, TSR3, TTC7A, TTLL4, TTLL5, TTYH2, TUBA1C, TUBA8, TUBB3, TUBB6, TUBG2, TUBGCP2, TUBGCP4, TULP3, TWSG1, TXN, TXNIP, TXNL4A, TXNRD1, TYMS, TYRP1, U2AF1, UAP1, UBA52, UBE2C, UBE2D1, UBE2D2, UBE2I, UBE2L6, UBE2M, UBE2N, UBE2R2, UBE2T, UBE2V2, UBR1, UBR5, UFL1, UFM1, UGCG, UGDH, UGGT2, UGP2, UGT2B7, UHMK1, UMPS, UNC13B, UROS, USP11, USP16, USP18, USP19, USP34, USP35, USP43, USP5, USP9X, UXT, VASH1, VBP1, VCP, VCPIP1, VDAC1, VDAC3, VDR, VEGFA, VHL, VLDLR, VPS13B, VPS25, VPS37C, VPS4B, VPS9D1, VTI1A, VWF, WASF3, WDR26, WDR4, WDR59, WDR75, WDR77, WFDC2, WIPF1, WIPI1, WNK1, WNK2, WSB2, WSCD1, WWTR1, XBP1, XIAP, XK, XPC, XPO6, XRCC1, XRN2, YARS1, YBX2, YEATS2, YIPF2, YKT6, YME1L1, YTHDC1, YWHAB, YY1, ZBTB22, ZC3H7B, ZDHHC14, ZEB2, ZFAND6, ZFP36, ZFP36L1, ZFP36L2, ZMAT3, ZMYM2, ZNF136, ZNF143, ZNF184, ZNF273, ZNF281, ZNF292, ZNF3, ZNF32, ZNF331, ZNF394, ZNF440, ZNF468, ZNF496, ZNF503, ZNF564, ZNF638, ZNF655, ZNF678, ZNF703, ZNF710, ZNF76, ZNF771, ZNF814, ZNRD2, ZRANB2, ZSCAN31, ZWINT
